Paper: PMC6461478
Source: Rummagene, which extracts columns of genes from supplementary tables. Genes are given as human symbols even where the study used another organism, and not in the table's order.

Column: 41388_2018_612_MOESM8_ESM.xlsx-Taq-man_primers-Gene_name
Caption: All antibodies and primers used in this study are listed in Supplementary Table **3**  Supplemantary Table 3_Antibody_Primer_Info
Genes (8): ACTA2, ESR1, KLF4, NANOG, PGR, TNFRSF11A, TNFRSF11B, TNFSF11
